Source: Rummagene, which extracts columns of genes from supplementary tables. Genes are given as human symbols even where the study used another organism, and not in the table's order.

Genes (43): CHRNB2 IFIT3 BMP2 ZBP1 DOK3 RIPOR1 SELENOK BID IL18R1 FFAR2 PLEKHO2 GLA FANCA NLGN3 C1R CCN3 BSG MAP3K8 AP1G1 NLRP6 FTH1 CD274 EIF2AK2 NR1H2 AP3B2 CKAP4 C5AR2 ICAM1 CRISPLD2 DUSP1 MAP3K11 CCNK PLEK JUNB MAPK8IP1 VSIR EP300 CTSA IFIT5 BST1 BAP1 LAMTOR4 PIM1
Column: 41598_2021_83110_MOESM6_ESM.xlsx-GSEA-GO-Unnamed_157
Caption: The CF patient demonstrated significant differences in expression for approximately 4670 genes (Supplementary Table **5**)  Supplementary Table 5

Genes (44): CYSTM1 TREML2 PLEK SLC15A4 MAP3K2 IL10RB SGK1 GPR37L1 HCK C1RL NCF1 PLEKHO2 ZC3HAV1 UPF1 TNFRSF1A LHFPL2 F5 SIN3A DYSF TGFB1 MYH9 CLEC7A PIM2 IFIT2 FBXW7 PARP9 FES CD46 IKBKG HTRA2 ANGPT1 TAP2 H3C1 FCGR1A ICAM1 ALDOA TSPO AGPAT2 SDCBP ZYX CXCL1 SRGN MCTP1 IQSEC1
Column: 41598_2021_83110_MOESM6_ESM.xlsx-GSEA-GO-Unnamed_158
Caption: The CF patient demonstrated significant differences in expression for approximately 4670 genes (Supplementary Table **5**)  Supplementary Table 5

Genes (43): RIPOR1 PRKD2 LCP2 GATA1 ROCK1 FOLR3 F12 TNFSF10 NCF2 LRRK2 NFKBIA RELL1 LTBR IFNL1 RASSF2 CCDC88B IRAG2 SEPTIN4 CSK ADAM8 H3C4 ADAR DOCK5 HAMP SERPINB1 SRGN BCL6 PTP4A3 RAB5C RIGI PML ITGAX GCH1 IRF9 CARD16 CORO1A FOS STX11 UNC93B1 CHGA LAT2 MAP3K2 SRPK1
Column: 41598_2021_83110_MOESM6_ESM.xlsx-GSEA-GO-Unnamed_159
Caption: The CF patient demonstrated significant differences in expression for approximately 4670 genes (Supplementary Table **5**)  Supplementary Table 5

Genes (44): NCF2 CMTM6 ROCK1 NFKBID BBC3 IFITM1 RB1CC1 SQSTM1 CXCR1 SOCS3 IL10RB TMF1 ADRA2B PINK1 LCP1 GAB2 PIK3R5 GBP2 CREBBP FCGRT SPAG9 TREML2 RIGI SIPA1 GNAI3 HCK DNAJC3 ZFP36 FCGR1A LILRA2 PREX1 AGTRAP RAB8B CORO1A LYN PAK1 CTSA KIAA0319 GLIPR2 TSG101 MDK ING2 QPCT SIGLEC10
Column: 41598_2021_83110_MOESM6_ESM.xlsx-GSEA-GO-Unnamed_160
Caption: The CF patient demonstrated significant differences in expression for approximately 4670 genes (Supplementary Table **5**)  Supplementary Table 5

Genes (39): PIK3AP1 AIM2 IL1R1 CLEC4E MME CHMP2A PDE4B FOS CHRNB2 ACSL1 PELI2 UGCG TOM1 KIF1B ADORA2A ZBTB7B RAB8A CANT1 RAB1A TGFA PELI1 PDCD1LG2 IFNL1 EPHB1 YPEL5 FPR2 GNA15 WIPF2 RAF1 NBN RIPOR1 SPAG9 PLIN5 PIK3R5 PSME2 GNA13 SKIL CXCL1 FNIP1
Column: 41598_2021_83110_MOESM6_ESM.xlsx-GSEA-GO-Unnamed_161
Caption: The CF patient demonstrated significant differences in expression for approximately 4670 genes (Supplementary Table **5**)  Supplementary Table 5

Genes (41): RAPGEF2 LDLR TNIP1 PADI2 PDE4B PPP1R15A UBE2D3 DTX3L LHFPL2 CSF1 CCNK BRAT1 TNFRSF14 FAS SKIL NFKBIZ TPST1 GRN EFNB2 LRG1 GRB10 HIP1 PAK1 TRIM6 CXCR3 MVP TNFRSF1B FTL CR1L ING2 CSF2RB DNAJC3 PSME1 PSMB10 DGAT1 RAP1GAP PLCG2 CHMP4B RAB5A NDST1 NMNAT2
Column: 41598_2021_83110_MOESM6_ESM.xlsx-GSEA-GO-Unnamed_162
Caption: The CF patient demonstrated significant differences in expression for approximately 4670 genes (Supplementary Table **5**)  Supplementary Table 5

Genes (42): PYGL GAB2 PPP1R15B CR1 SGTA GGT1 EPHB1 CHMP2B ANPEP SYNGR2 VAMP5 CNGB1 LHFPL2 RB1CC1 LCP2 TNFRSF14 NUMB TANK TNFRSF4 GSN MAPK8IP1 SEC14L1 GRK2 SMPDL3B SGK3 GCA SPHK1 PSMB9 CEBPB GLIPR2 THEMIS2 BTNL8 IFIH1 JUNB RALBP1 SERPING1 ATF3 S100P FERMT3 GBP1 PIK3R5 TSPO
Column: 41598_2021_83110_MOESM6_ESM.xlsx-GSEA-GO-Unnamed_163
Caption: The CF patient demonstrated significant differences in expression for approximately 4670 genes (Supplementary Table **5**)  Supplementary Table 5

Genes (37): CRYBA1 PSMB3 ACTN1 CXCL1 RALB PHACTR1 SIN3A SYAP1 GALNS C5AR2 HERC5 CDA GBP4 PPP1R9B NPC2 RB1CC1 BRI3 STAT5A BID CNN2 GLUL GDF15 GGT5 FCGR1A ALPK1 TSG101 GBP1 SLC75A1 LDLR INPP5K INSIG1 CLEC4D CASP4 NOTCH1 CCN3 FERMT3 AKT1
Column: 41598_2021_83110_MOESM6_ESM.xlsx-GSEA-GO-Unnamed_164
Caption: The CF patient demonstrated significant differences in expression for approximately 4670 genes (Supplementary Table **5**)  Supplementary Table 5

Genes (38): RPS6KA5 VEGFA RGS14 APOA2 ALOX5 CD14 PARP14 SPRED2 F5 TNFSF13B CDKN2D SIN3A TRAF7 ACTN1 DISC1 ADM ISG15 NAPRT ADCY4 UNC93B1 TIMP2 ROPN1L DOCK4 MAPK8IP2 FZD5 FES CD55 AGO2 TIFA CHMP2A IL27 QSOX1 RAB24 SREBF1 ADIPOR1 RCN3 LST1 FANCA
Column: 41598_2021_83110_MOESM6_ESM.xlsx-GSEA-GO-Unnamed_165
Caption: The CF patient demonstrated significant differences in expression for approximately 4670 genes (Supplementary Table **5**)  Supplementary Table 5

Genes (40): GLUL GLA SQSTM1 GNAI2 IFITM1 LRG1 CCNK HDAC5 SASH3 HSPA6 RIC8A ITPRIP NFE2L2 GAB2 SBNO2 CYRIB YTHDF3 CTSD TREML4 NMI CNN2 F5 PTAFR BAD ALPK1 GRB2 SNX10 CKAP4 NECAB2 RNF13 TYROBP IFNGR1 HLA-E EHD4 PNPLA8 RELL1 UNC93B1 FAP CACUL1 SERPING1
Column: 41598_2021_83110_MOESM6_ESM.xlsx-GSEA-GO-Unnamed_166
Caption: The CF patient demonstrated significant differences in expression for approximately 4670 genes (Supplementary Table **5**)  Supplementary Table 5

Genes (38): PYGL RNF31 MEFV LATS2 CRISPLD2 HLA-F CDK16 MYH9 GDF15 C1R ADORA2A OSGIN1 PDE2A NECAB2 IMPDH1 JARID2 HDAC4 CAMKK1 HCRTR1 IFNGR2 VSIR PELI2 PARP10 LAMP3 SNX10 FFAR2 HTRA2 RASGRP4 NR1H2 TIMP2 TIFA CD177 BAIAP3 MAPKAPK2 SLC15A4 UBE2D1 STEAP4 ADGRE2
Column: 41598_2021_83110_MOESM6_ESM.xlsx-GSEA-GO-Unnamed_167
Caption: The CF patient demonstrated significant differences in expression for approximately 4670 genes (Supplementary Table **5**)  Supplementary Table 5

Genes (39): RICTOR PLEKHO2 ITM2B PRDM5 S100A11 SREBF1 RANBP2 ITGA1 PRKD2 IFITM1 ARF1 SERPINA1 IRAG2 LCP1 DCST1 DENND1A RAB21 RBCK1 NPC2 EPHB1 CTDP1 IL33R CREBRF TRAF7 CASP5 MUC5B ADIPOR1 FFAR3 SEMG1 SIRPB1 PHACTR1 TNFSF10 CCRL2 TREML4 ZBP1 C1RL CD46 HCRTR1 LAMP3
Column: 41598_2021_83110_MOESM6_ESM.xlsx-GSEA-GO-Unnamed_168
Caption: The CF patient demonstrated significant differences in expression for approximately 4670 genes (Supplementary Table **5**)  Supplementary Table 5

Genes (39): ROCK1 CHD1 C5AR1 LITAF ARFGAP3 BBC3 ITGA1 HDAC4 SEMG1 NECAB2 IKBKG AKT1 TGFB1 BMF TNK2 SH3BP1 UBE2D1 STX3 ICAM3 SOCS3 GZMM SIRT2 FZD5 IL17C CD55 CTSA MAPK8IP2 C5AR2 CEACAM1 MYH10 FTH1 ELAPOR1 IL15RA TANK TREM1 CASP5 RAB8B RAB11FIP1 CAMSAP3
Column: 41598_2021_83110_MOESM6_ESM.xlsx-GSEA-GO-Unnamed_169
Caption: The CF patient demonstrated significant differences in expression for approximately 4670 genes (Supplementary Table **5**)  Supplementary Table 5

Genes (39): KCNQ1 IFITM3 PLTP BMF RAC2 IFIT5 KIF13A CD59 FSCN1 ECE1 GGT1 RIPK2 SLK CXCL8 APOA2 PARP14 ALDOA SFRP2 VSIR NAPA PLB1 FZD5 NFKBIA METRNL PRELID1 EPG5 LILRB2 FES TOPORS STX1A ADGRE2 PTPN6 PARP9 MUC5B CANT1 PROK2 HCRTR1 LTBR TSPO
Column: 41598_2021_83110_MOESM6_ESM.xlsx-GSEA-GO-Unnamed_170
Caption: The CF patient demonstrated significant differences in expression for approximately 4670 genes (Supplementary Table **5**)  Supplementary Table 5

Genes (39): GADD45G ICAM3 MVP NFKBID RAB8A FOS DCUN1D3 PLIN3 DDX3X SIRPA ISG15 SERPINB1 SOCS3 FOLR3 IL1R1 VPS18 PSME2 IQSEC1 ZBTB7B SORL1 ECE1 NEDD9 SLC11A1 TNFSF10 IDO1 ZC3HAV1 TRAFD1 PLK3 NDST1 CD59 SQSTM1 CISH APC2 CCL19 LHFPL2 IL31RA IRF7 RAB20 RND2
Column: 41598_2021_83110_MOESM6_ESM.xlsx-GSEA-GO-Unnamed_171
Caption: The CF patient demonstrated significant differences in expression for approximately 4670 genes (Supplementary Table **5**)  Supplementary Table 5

Genes (40): MEFV DIABLO PSME1 TNFRSF14 EPG5 CHGA RAB43 KDM6B QPCT HERC5 IL12RB1 BCL6 THEMIS2 BBC3 PIM1 CASP4 EXOSC4 IL31RA FCGR2A UGCG HAMP S100P CASS4 SEPTIN4 OSM SH2D3C ROCK1 ST3GAL6 TREM1 TMF1 FURIN PSME2 MCTP1 BSG IGF1R HDAC4 FCGR1A DOCK5 RND2 GOLGA2
Column: 41598_2021_83110_MOESM6_ESM.xlsx-GSEA-GO-Unnamed_172
Caption: The CF patient demonstrated significant differences in expression for approximately 4670 genes (Supplementary Table **5**)  Supplementary Table 5

Genes (40): IFITM3 ATP7B BSG CDA CHRNB2 UBE2B CDK16 LAT2 RIC8A FKBP8 POLR2E PSME1 PIAS4 PRDX5 CANT1 RAC2 GPR37L1 TNFRSF9 BATF ZYX CASP4 ASPH RAB8B FGF13 SEMA7A SH2D3A UBE2S C5AR2 CREB3 HIF1A YPEL5 PINK1 DTX3L GRB10 CALCOCO2 EIF2AK2 NAV3 CA4 SOCS3 ANXA3
Column: 41598_2021_83110_MOESM6_ESM.xlsx-GSEA-GO-Unnamed_173
Caption: The CF patient demonstrated significant differences in expression for approximately 4670 genes (Supplementary Table **5**)  Supplementary Table 5

Genes (40): UNC119 QSOX1 F12 ZYX IL1R1 TNIP1 TSG101 TRIB1 IL1RAP SELL PARP14 TLR8 RELA AGO2 BCL3 CRB2 CARD16 TALDO1 STK40 IL18R1 CA4 FTL SORL1 HIP1 FZR1 MVP LILRA5 AGPAT2 PSMB9 TREML2 NMI POLB PRKD2 COL7A1 GNAI3 MCTP1 BAIAP3 ATF3 IL27 RAB8A
Column: 41598_2021_83110_MOESM6_ESM.xlsx-GSEA-GO-Unnamed_174
Caption: The CF patient demonstrated significant differences in expression for approximately 4670 genes (Supplementary Table **5**)  Supplementary Table 5

Genes (39): FURIN SELENOK GPR17 GADD45G TXN SHOC2 GBP1 GNAI3 SYAP1 HIF1A S100A9 NADK IFNL1 DENND5A IL13RA1 STAT1 RHOG NUMB TPST1 TRAFD1 SIGLEC10 GCH1 TRIM25 PSMB3 HYAL2 FNIP1 TNFRSF1B LOXL1 IVNS1ABP GSN S100P EFNB2 NFKB2 ITGAX FZD5 RAB5A P2RX1 GLA GCA
Column: 41598_2021_83110_MOESM6_ESM.xlsx-GSEA-GO-Unnamed_175
Caption: The CF patient demonstrated significant differences in expression for approximately 4670 genes (Supplementary Table **5**)  Supplementary Table 5

Genes (37): SIRT2 DAPK2 DNAJC3 CDA SYNGR2 GADD45B BCL3 TRIM21 B2M NLRC5 APOL2 RASGRP4 ASTL SOD2 ADCY4 IMPDH1 PARP14 SASH3 DYSF PML NECAB2 DDIT3 NFE2L2 S100A8 LOXL1 RARA PITPNA GALNS ADRA2B STAT1 OASL WLS ADGRE2 GPR27 CXCR1 TRAPPC5 CASP4
Column: 41598_2021_83110_MOESM6_ESM.xlsx-GSEA-GO-Unnamed_176
Caption: The CF patient demonstrated significant differences in expression for approximately 4670 genes (Supplementary Table **5**)  Supplementary Table 5

Genes (39): ACSL1 IFITM2 LCP1 PGLYRP1 SLC9A8 INPP5K DUSP1 QSOX1 MME PLAUR ARAP1 CLEC4E MAP3K11 SLC9A1 RCN3 TYK2 SGK3 S100A11 CACUL1 F12 IL31RA KCNQ1 ASTL EIF2AK2 C3AR1 CSF1 CD46 TNFRSF1A YTHDF3 PLN CLK3 LMNB1 RAB3A TSG101 FFAR2 TNFRSF8 NAPRT EHD4 WAS
Column: 41598_2021_83110_MOESM6_ESM.xlsx-GSEA-GO-Unnamed_177
Caption: The CF patient demonstrated significant differences in expression for approximately 4670 genes (Supplementary Table **5**)  Supplementary Table 5

Genes (39): CAMKK1 TNFRSF1A FZD5 PARP9 FTH1 GBP2 INHBB UBXN2B IL17REL GPR65 SLC11A1 CLK3 GLA HSPA6 SDCBP ISG20 KCNE1 MYH10 MAP3K2 PADI2 PLAU NLGN3 IFITM1 CHMP2A BBC3 SMURF1 MAP2K7 ING2 BAK1 IFITM3 C1R IFNGR2 CTSD PLCG2 BRAT1 SREBF1 FGR ABHD2 RAPGEF3
Column: 41598_2021_83110_MOESM6_ESM.xlsx-GSEA-GO-Unnamed_178
Caption: The CF patient demonstrated significant differences in expression for approximately 4670 genes (Supplementary Table **5**)  Supplementary Table 5

Genes (37): SH2D3C MAP2K7 TRIM22 CD46 RAB20 MT2A FFAR3 ARFGAP3 IMPDH1 CRISPLD2 ADAR VEGFA LILRB2 DCST1 PPIF IL1RAP BCL3 ALDOA PLTP CPQ ABHD2 NFKBIA PANX2 C1RL DPEP3 GNAI2 CASP5 ADIPOR1 TNK2 CAMKK2 TOPORS GAB2 SDCBP CXCL8 UNC13D RELL1 PLEK
Column: 41598_2021_83110_MOESM6_ESM.xlsx-GSEA-GO-Unnamed_179
Caption: The CF patient demonstrated significant differences in expression for approximately 4670 genes (Supplementary Table **5**)  Supplementary Table 5

Genes (37): PLEKHO2 S100A11 MAP2K3 DYNLT4 LAT2 RNF31 STAT2 NIBAN1 YTHDF3 CFP CYRIB IFI30 SOD2 RAB3A TANK ING2 ACSL3 CCN3 SH2D3A BCL6 ZBTB7B DIABLO PHACTR1 ADORA2A FOLR3 EHD4 RAB43 BAIAP3 CNN2 RHBDD2 RICTOR DCUN1D3 DPEP3 IQSEC1 AGO2 IFITM1 TP53BP2
Column: 41598_2021_83110_MOESM6_ESM.xlsx-GSEA-GO-Unnamed_180
Caption: The CF patient demonstrated significant differences in expression for approximately 4670 genes (Supplementary Table **5**)  Supplementary Table 5

Genes (35): LITAF RAB21 GGT1 SASH3 FES PLAGL2 WWP2 IGF2R IL18R1 TIMP2 LRRK2 QPCT HYAL2 CACNA1D CAMSAP3 POLR2E WBP2 MAP3K8 DYNLT4 DNAJA1 ARHGDIA RNF175 IFI6 PDE4B CALCOCO2 IFI35 PNPLA8 TRIM25 PARD6A SEMA7A ASPH PLEK FTH1 LILRA2 GOLGA2
Column: 41598_2021_83110_MOESM6_ESM.xlsx-GSEA-GO-Unnamed_181
Caption: The CF patient demonstrated significant differences in expression for approximately 4670 genes (Supplementary Table **5**)  Supplementary Table 5

Genes (37): CD274 IFIT3 TFG PDE4B UBE2S NFKBIZ ARHGDIA LAP3 ADORA2A RAB11FIP1 RAB1A SIRT6 LRG1 NAPA SEMA4A OASL LCP2 FOS FCGRT FANCA IL33R UBR2 WAS EIF4A3 RIGI CRYBA1 NFKBIA STAT3 S100A12 ALDOA YPEL5 FAP MTX1 CADM4 ADGRG3 NUB1 NCF1
Column: 41598_2021_83110_MOESM6_ESM.xlsx-GSEA-GO-Unnamed_182
Caption: The CF patient demonstrated significant differences in expression for approximately 4670 genes (Supplementary Table **5**)  Supplementary Table 5

Genes (35): DNAJC3 RHOF INPP5K FOLR3 IFIT2 CXCL16 FCGRT MCTP1 LCP1 FZR1 IDO1 GADD45B PYGL TNIP1 FTL SEMA3C VCPIP1 NAMPT MIDN CCM2L PLCG2 SKIL CDKN2D BATF2 DDIT3 ZFP36 MYBPC3 NAPA LDLR IFITM2 ZBTB7B STXBP2 MDK SECTM1 GCH1
Column: 41598_2021_83110_MOESM6_ESM.xlsx-GSEA-GO-Unnamed_183
Caption: The CF patient demonstrated significant differences in expression for approximately 4670 genes (Supplementary Table **5**)  Supplementary Table 5

Genes (34): MAP3K11 FFAR3 GCA TRIB1 GPSM3 MDK ACE2 NAMPT BCL6 GSDMD ISG20 RARA BRAT1 QPCT RGS19 CD177 CD63 TANK NPC2 IL1RAP PAK1 SESN2 EPHB1 USP32 VDR TNFAIP6 UBE2L6 LY96 IRF9 VPS18 SLC35B2 SGTA GBP4 AZIN1
Column: 41598_2021_83110_MOESM6_ESM.xlsx-GSEA-GO-Unnamed_184
Caption: The CF patient demonstrated significant differences in expression for approximately 4670 genes (Supplementary Table **5**)  Supplementary Table 5

Genes (36): PADI2 SIRPB1 IL1RAP SELENOK TRIM22 ZBTB7B GBP6 ARAP1 PARP14 RPGR PREX1 NBN CHERP FOXO3 PTPRE FZD5 GRINA CAMKK2 ATP6V0C GPSM3 STAT1 GALNS ABCD1 SREBF1 MAP3K2 GGT1 PLEK TRIM25 NFKBIZ SLPI SEPTIN4 YPEL5 LCP2 TRIM21 LIMK1 PIAS4
Column: 41598_2021_83110_MOESM6_ESM.xlsx-GSEA-GO-Unnamed_185
Caption: The CF patient demonstrated significant differences in expression for approximately 4670 genes (Supplementary Table **5**)  Supplementary Table 5

Genes (36): IL4R PTPN6 NIBAN1 TYK2 RAC2 TAP1 CTSD GPR17 SHISA5 IER3 GPR65 TREX1 STAT2 STX1A NFKBIZ SRF IFT20 CD274 FNIP1 MAPK8IP1 SEC14L1 SERPING1 IVNS1ABP ARF1 TUBB4B OASL EFNB2 NAPRT PIK3R5 MYH9 JMJD6 SEMA3B GBP7 RAB8B CFP FTL
Column: 41598_2021_83110_MOESM6_ESM.xlsx-GSEA-GO-Unnamed_186
Caption: The CF patient demonstrated significant differences in expression for approximately 4670 genes (Supplementary Table **5**)  Supplementary Table 5

Genes (33): RAB8A STAT5A HSPA6 RAB36 PDCD4 GCA NFKBID CYBA IFI6 FOS TRAF7 BCL3 NFE2L2 TRIM25 CEACAM3 CD59 CORO1A HAMP HERC5 RASSF5 FAM89B FFAR2 IFITM2 CREB3 GBP2 GNAI2 SIPA1 RCN3 FERMT3 CSK COTL1 RAB8B NFKB2
Column: 41598_2021_83110_MOESM6_ESM.xlsx-GSEA-GO-Unnamed_187
Caption: The CF patient demonstrated significant differences in expression for approximately 4670 genes (Supplementary Table **5**)  Supplementary Table 5

Genes (35): FLOT2 CHST15 FCGR2A VSIR NFASC C1R ISG20 NOTCH1 SEMA4A RAB21 RNF40 FNIP1 DUSP1 GALNS AP1G1 IFIT3 UBE2B MFN2 RAB5A HDAC5 SIPA1L1 HLX MT2A ANXA3 GRB2 PDCD4 FBXW7 SRGN SKIL CRISPLD2 BAK1 PLK3 IRF7 TNFRSF14 GCH1
Column: 41598_2021_83110_MOESM6_ESM.xlsx-GSEA-GO-Unnamed_188
Caption: The CF patient demonstrated significant differences in expression for approximately 4670 genes (Supplementary Table **5**)  Supplementary Table 5

Genes (34): LAT2 C1RL TRIM6 ATF3 CFLAR LILRA2 TRIM22 JDP2 GGT5 SEMA3C SASH3 NFKBID EPB41L5 TLR9 TLR10 CR1 KCNQ1 HLX ARL5B MYO9B EPHB1 PTPRN2 RASSF2 ACTN1 IFIT2 CCN3 NAPRT NBN SEMA7A PLEKHO2 SYNGR2 IFI30 VDR STAT5A
Column: 41598_2021_83110_MOESM6_ESM.xlsx-GSEA-GO-Unnamed_189
Caption: The CF patient demonstrated significant differences in expression for approximately 4670 genes (Supplementary Table **5**)  Supplementary Table 5

Genes (35): SPNS2 WLS AP2A1 FCGRT ATP11A PITPNM1 MFN2 SELL CLEC4E KIAA0319 STAT2 LIMK1 WDR48 IL33R SFN SEMA4A SRF GMIP SOCS1 SBNO2 NUMB CD59 HSPA6 NLRP6 IFI35 CDK16 RPS6KA5 PDE2A IL1RN ABHD2 IRF9 FES CCNK FANCA F5
Column: 41598_2021_83110_MOESM6_ESM.xlsx-GSEA-GO-Unnamed_190
Caption: The CF patient demonstrated significant differences in expression for approximately 4670 genes (Supplementary Table **5**)  Supplementary Table 5

Genes (34): CADM4 IFI6 PHF1 CDK16 NBEAL2 FCGR2A STX11 RALGAPA2 ELMO2 UBE2D1 ADM BAK1 TMED1 SCARF1 CREB3 NUB1 PLXNC1 NLRC5 RARA ARRB2 DISC1 CRISPLD2 SLC9A1 WLS DOCK5 LCP2 IL10RB FKBP8 GPR17 NBN HOXA2 IL4R RHOG PAK1
Column: 41598_2021_83110_MOESM6_ESM.xlsx-GSEA-GO-Unnamed_191
Caption: The CF patient demonstrated significant differences in expression for approximately 4670 genes (Supplementary Table **5**)  Supplementary Table 5

Genes (33): STX11 IL1R1 ATP6V0D1 SPAG9 NLRP6 IFIT3 EPB41L5 SELENOK RALB ARHGAP26 CDH4 PDE2A LAT2 NFE2L2 MYH9 SBNO2 CXCL16 MCL1 GPR143 PLEKHO2 CHRM4 DMRTC2 WIPF2 TGFA HLX ZBP1 CD274 NMI SIGLEC5 KLHL21 DYSF MYADM SEC14L1
Column: 41598_2021_83110_MOESM6_ESM.xlsx-GSEA-GO-Unnamed_192
Caption: The CF patient demonstrated significant differences in expression for approximately 4670 genes (Supplementary Table **5**)  Supplementary Table 5

Genes (33): TSG101 UNC119 PDE2A CD53 GBP4 GRINA CXCR3 PHF23 SPRED2 FES VSIR DTX3L HERC5 CACNA1D HIP1 VAV1 CR1L ZBTB7B CSF2RB PLEKHG6 MCL1 PARP9 YTHDF3 STXBP2 ADM IFIT2 CRB2 STX10 PDLIM7 PLAUR SGTA SERPING1 CORO7
Column: 41598_2021_83110_MOESM6_ESM.xlsx-GSEA-GO-Unnamed_193
Caption: The CF patient demonstrated significant differences in expression for approximately 4670 genes (Supplementary Table **5**)  Supplementary Table 5

Genes (33): RALB ERGIC1 ASTL PSMB10 CCN3 SCARF1 FCGRT PLAU SIRPB1 IRF9 SEC14L1 FAS SIN3A CSF3R FFAR2 LAMTOR4 ARAP3 MCTP1 DUSP1 IFNL1 CARD16 LAMP2 ATP6V0D1 SYAP1 CYRIB HLX CDC34 DISC1 SPRTN GBP6 IFITM1 PDCD1 USF1
Column: 41598_2021_83110_MOESM6_ESM.xlsx-GSEA-GO-Unnamed_194
Caption: The CF patient demonstrated significant differences in expression for approximately 4670 genes (Supplementary Table **5**)  Supplementary Table 5

Genes (33): ZBTB7B TNFSF14 LIMK1 MFN2 SESN2 PINK1 ADCY4 CCNK TCIRG1 FAP MYH10 LRG1 ANGPT1 IL10RB RAB40C PDCD1 TAGAP HERC5 RB1CC1 GPR17 UNC93B1 FGR GBP7 SDCBP TRIM25 KLF4 ARL8A CRYBA1 LMAN1L AGO2 SH2B2 PSME2 ATP6V0B
Column: 41598_2021_83110_MOESM6_ESM.xlsx-GSEA-GO-Unnamed_195
Caption: The CF patient demonstrated significant differences in expression for approximately 4670 genes (Supplementary Table **5**)  Supplementary Table 5

Genes (32): FCGR1A CACUL1 IFNGR1 GAA PLXNC1 AGTRAP BID SIN3A SIPA1L2 MYADM GZMM APOA2 SPATA2 RNF31 CCDC88B MAPK13 CADM4 MEFV CDIPT RAB3A RNF149 PTP4A3 IFI6 ACE2 MCL1 PSME1 BTNL8 RAB8A EP300 C1R PYGL RAB33B
Column: 41598_2021_83110_MOESM6_ESM.xlsx-GSEA-GO-Unnamed_196
Caption: The CF patient demonstrated significant differences in expression for approximately 4670 genes (Supplementary Table **5**)  Supplementary Table 5

Genes (32): SLC2A3 ANGPT1 SPRY3 CAMKK1 ABCD1 DENND1A CTSA RICTOR IFIT5 RARA C1RL SDF4 HYAL2 UNC93B1 SPATA2 PSMB9 IGF2R ST3GAL4 GLUL ITGAX CASP4 LCP2 RBCK1 LITAF SOCS1 NPC2 CHST11 RAB5A SPRED2 KIF1B CDKN2D PTP4A3
Column: 41598_2021_83110_MOESM6_ESM.xlsx-GSEA-GO-Unnamed_197
Caption: The CF patient demonstrated significant differences in expression for approximately 4670 genes (Supplementary Table **5**)  Supplementary Table 5

Genes (31): LCP2 SESN2 P2RX1 CREB3 MNT CASP5 NCF2 FZD5 PSMB3 BAIAP2 TNK2 BLOC1S6 TRIM22 EPHB1 ADGRG3 ST3GAL2 ZYX IL15RA RNF13 PPIF CCRL2 EDN1 C1R GPR143 TREM1 WBP2 ZC3HAV1 RGS14 GSDMD DUSP2 FCAR
Column: 41598_2021_83110_MOESM6_ESM.xlsx-GSEA-GO-Unnamed_198
Caption: The CF patient demonstrated significant differences in expression for approximately 4670 genes (Supplementary Table **5**)  Supplementary Table 5

Genes (31): DNAJB6 IL33R IL17C TLR1 PP2D1 C1RL ELF4 NLRC5 SCARF1 IFITM1 PIK3CD LIN7A MYADM SLC35A2 GCH1 RASGRP4 METRNL SH3BP5 RNF40 TLR6 CLEC7A KPTN CD58 PPP1R15A RHOF RAB20 SPNS2 CD274 GPR84 DNAJC3 ADORA2A
Column: 41598_2021_83110_MOESM6_ESM.xlsx-GSEA-GO-Unnamed_199
Caption: The CF patient demonstrated significant differences in expression for approximately 4670 genes (Supplementary Table **5**)  Supplementary Table 5

Genes (30): ANXA3 CTSD CREBRF TLR6 SPI1 PSENEN RNF149 EP300 TRIM21 RNF185 PSD TLR1 APOA2 CEACAM1 INHBB B4GALT1 S100P GZMM DSE TNFAIP2 ARAP1 MCEMP1 CHMP2A SPAG9 RAB11FIP1 CD63 CSK NAIP LY96 SAMSN1
Column: 41598_2021_83110_MOESM6_ESM.xlsx-GSEA-GO-Unnamed_200
Caption: The CF patient demonstrated significant differences in expression for approximately 4670 genes (Supplementary Table **5**)  Supplementary Table 5

Genes (31): TAGLN2 INPP5K FOXO3 PDCD1LG2 TYK2 ADGRE3 ABCD1 SPRY3 RND2 ATP6V0C SEC16A TREML2 RHOV LTBR CHMP4B CHPF2 SGTA IFIT5 TLR1 PDE2A TREM1 RXRA FERMT3 RAF1 CREBBP NCF4 USF1 OSM GPR65 RANBP2 NCF2
Column: 41598_2021_83110_MOESM6_ESM.xlsx-GSEA-GO-Unnamed_201
Caption: The CF patient demonstrated significant differences in expression for approximately 4670 genes (Supplementary Table **5**)  Supplementary Table 5

Genes (31): CSNK1D ZC3HAV1 DUSP2 GBP2 NAV3 MGAM CHMP4B CXCR3 PREX1 SAMD8 CNIH2 RAF1 CISH SELPLG MEFV FAS LILRA5 CHMP2B KDM6B LTC4S CTSD CCDC88B SRPK1 EPHB1 MDK GRINA PDE4B MAP2K7 TREML4 KREMEN1 CACNA1D
Column: 41598_2021_83110_MOESM6_ESM.xlsx-GSEA-GO-Unnamed_202
Caption: The CF patient demonstrated significant differences in expression for approximately 4670 genes (Supplementary Table **5**)  Supplementary Table 5

Genes (31): CNGB1 SPNS2 CCRL2 RB1CC1 DOK3 GNA15 LPCAT2 RGS2 TMEM119 TNFSF14 PFKFB2 EXOSC4 GAB2 HRH2 RAB1A LILRA5 KPTN SOCS3 PIM2 BST1 GPSM3 H2BC4 MT2A LDLR STX3 PP2D1 COL18A1 PACSIN2 VSIR IDO1 CEACAM3
Column: 41598_2021_83110_MOESM6_ESM.xlsx-GSEA-GO-Unnamed_203
Caption: The CF patient demonstrated significant differences in expression for approximately 4670 genes (Supplementary Table **5**)  Supplementary Table 5

Genes (30): IVNS1ABP OSGIN1 LRRK2 B3GNT5 RP2 ITGB2 CSF3R SEPTIN4 LAMTOR4 CASP5 BID CXCL8 SAMSN1 H2BC12 LTBR CDC34 CHRNB2 CREBBP NOTCH1 SEMA7A ITGA1 STK40 ADGRE2 PARP14 MAP3K8 GLIPR2 NFASC PREX1 IFI30 CYSTM1
Column: 41598_2021_83110_MOESM6_ESM.xlsx-GSEA-GO-Unnamed_204
Caption: The CF patient demonstrated significant differences in expression for approximately 4670 genes (Supplementary Table **5**)  Supplementary Table 5

Genes (29): SQSTM1 TLR10 SLPI GSN PTP4A3 RARA IFI35 HLX BMF PADI4 TNFRSF1A C9orf72 SIN3A CEBPB A3GALT2 PIK3AP1 USP10 ADORA2A TRIB1 GNA13 RAB5C PTPRN2 ICAM5 G6PD FSCN1 ELMO2 ZFP36L1 RAB1A SPRED2
Column: 41598_2021_83110_MOESM6_ESM.xlsx-GSEA-GO-Unnamed_205
Caption: The CF patient demonstrated significant differences in expression for approximately 4670 genes (Supplementary Table **5**)  Supplementary Table 5

Genes (30): TNIP1 GBP5 FLOT2 CDC34 SH3BP1 TNFSF14 ACE2 ISG15 APOL1 BRAT1 ECE1 NLRP6 NHERF4 SRF ZFP36L1 PILRA OAZ1 LPAR2 RNF24 PELI2 NUB1 LOXL1 CMTM6 TNFRSF1A ATP11A TREM1 RNF13 TYROBP MPP1 ADAR
Column: 41598_2021_83110_MOESM6_ESM.xlsx-GSEA-GO-Unnamed_206
Caption: The CF patient demonstrated significant differences in expression for approximately 4670 genes (Supplementary Table **5**)  Supplementary Table 5

Genes (30): TOM1 ARID5A NDST1 NR1H2 GGT1 CXCL16 SMPDL3B BAIAP2 LIMK1 PPP1R9B NAV3 TMEM132A EFNB2 SPNS2 RND2 NFAM1 TMF1 OAZ2 PPP1R15A NBEAL2 PIM2 UBR2 KLF5 GBP5 HERC5 USP10 RAP1GAP S1PR4 MAPK13 MYH9
Column: 41598_2021_83110_MOESM6_ESM.xlsx-GSEA-GO-Unnamed_207
Caption: The CF patient demonstrated significant differences in expression for approximately 4670 genes (Supplementary Table **5**)  Supplementary Table 5

Genes (29): HCAR2 DGAT1 SAMSN1 SIGLEC5 ZFP36L1 B3GNT8 ZFP36 LILRB2 BSG ADM NR1H2 CXCL16 IL1RAP TNFAIP6 ROPN1L GBP4 RELL1 F12 RALBP1 ALPK1 DAPK2 MSRB1 TBC1D30 TMEM127 TSPO ADRA2B RNF185 PPP1R15A SBNO2
Column: 41598_2021_83110_MOESM6_ESM.xlsx-GSEA-GO-Unnamed_208
Caption: The CF patient demonstrated significant differences in expression for approximately 4670 genes (Supplementary Table **5**)  Supplementary Table 5

Genes (28): TIFA CA4 PTPN6 PADI2 RANBP2 CSF2RB MGRN1 CD53 FOXO3 NUAK2 RNF185 HCRTR1 SELPLG MVP MPP1 HCAR2 SIPA1 BAIAP2 PDCD1LG2 IL1RAP IL1RN ST6GALNAC2 GBP6 FFAR3 ANPEP RCN3 SH3BP5 TBC1D10B
Column: 41598_2021_83110_MOESM6_ESM.xlsx-GSEA-GO-Unnamed_209
Caption: The CF patient demonstrated significant differences in expression for approximately 4670 genes (Supplementary Table **5**)  Supplementary Table 5

Genes (28): SIPA1L1 VPS9D1 STAT2 GSDMD GCNT7 GRB2 GNAI3 TREML4 LTBR GBP7 LIMK1 EFNB2 S100P BRI3 SLC7A5 PIK3R5 VDR RBCK1 IL1RN CSNK1D IL31RA JUNB LAMP2 OSM PPP1R15B IL1R1 WWC3 SEMA4A
Column: 41598_2021_83110_MOESM6_ESM.xlsx-GSEA-GO-Unnamed_210
Caption: The CF patient demonstrated significant differences in expression for approximately 4670 genes (Supplementary Table **5**)  Supplementary Table 5

Genes (29): CCDC88B TMEM119 TMEM167B ELMO2 TICAM1 OSM CKLF TYROBP NAMPT GNA13 UBE2D1 ADAP1 CARD19 ARL8A GGT5 UPF1 SH2D3C ITPRIP CNGB1 RAC2 SEMG1 MYO9B HIF1A RAB24 CEBPB HAMP IFNL1 ATP6V0D1 FERMT3
Column: 41598_2021_83110_MOESM6_ESM.xlsx-GSEA-GO-Unnamed_211
Caption: The CF patient demonstrated significant differences in expression for approximately 4670 genes (Supplementary Table **5**)  Supplementary Table 5

Genes (29): LILRA5 ABHD2 KIRREL3 RALB POLB RAPGEF2 ZBTB7B GAA PLAGL1 CD46 SH2D3A PGLYRP1 PELI2 SEMA4D GMIP STX10 CKAP4 MUC5B WIPF2 PDCD4 IL1RN FOXO3 PARD6A ZFP36L1 HIF1A RGL3 IL1R2 ACE2 IGF2R
Column: 41598_2021_83110_MOESM6_ESM.xlsx-GSEA-GO-Unnamed_212
Caption: The CF patient demonstrated significant differences in expression for approximately 4670 genes (Supplementary Table **5**)  Supplementary Table 5

Genes (29): SDF4 RALGAPA2 CXCR3 IL1R2 EHD4 TMF1 GATA1 PPP1R9B LAMP3 NFKBIE PPM1F STAT5A SLC15A4 NDST1 CR1L SPRED2 SLC2A3 SERPING1 PRELID1 BCL10 PDCD4 ITGB4 HAMP ICAM3 SH2B2 CHMP4B GLIPR2 DCP1A MCL1
Column: 41598_2021_83110_MOESM6_ESM.xlsx-GSEA-GO-Unnamed_213
Caption: The CF patient demonstrated significant differences in expression for approximately 4670 genes (Supplementary Table **5**)  Supplementary Table 5

Genes (28): PLET1 SEMA3C RAB1A ZDHHC19 PANX2 SREBF1 ARHGAP26 TREX1 CHMP2B ROPN1L MID1IP1 SART1 PLCG2 SORT1 BMP2 CAMKK2 STAT5A RELL1 IRAG2 PDCD1 ACSL1 STX3 GZMM UBE2B EPG5 FCAR CCRL2 ESRRA
Column: 41598_2021_83110_MOESM6_ESM.xlsx-GSEA-GO-Unnamed_214
Caption: The CF patient demonstrated significant differences in expression for approximately 4670 genes (Supplementary Table **5**)  Supplementary Table 5

Genes (29): NIBAN1 RAB1A IFIT5 ATF3 RGS14 LAMP3 ZMIZ1 MAP1LC3A NOTCH1 RASSF5 SEMA3B CTSA ZDHHC18 DDIT3 TRAFD1 LATS2 HCRTR1 BCL3 IL1RAP AGPAT2 MCAM HK2 EHD4 SMPDL3B SLC9A1 PLEKHG6 GPR84 CSF3R ALOX5AP
Column: 41598_2021_83110_MOESM6_ESM.xlsx-GSEA-GO-Unnamed_215
Caption: The CF patient demonstrated significant differences in expression for approximately 4670 genes (Supplementary Table **5**)  Supplementary Table 5

Genes (25): TLR10 FES DCST1 LAMB3 LCP1 FAP TNFRSF8 ZSWIM8 GATA1 TGFA ZDHHC12 NOTCH1 SHOC2 ARAP3 ARRB2 UPF1 STX1A TREM1 ZC3HAV1 RILP LAPTM5 SFN SH2D3C MCEMP1 KDM5B
Column: 41598_2021_83110_MOESM6_ESM.xlsx-GSEA-GO-Unnamed_216
Caption: The CF patient demonstrated significant differences in expression for approximately 4670 genes (Supplementary Table **5**)  Supplementary Table 5

Genes (28): EXOSC4 CLRN1 SART1 DTX3L INPP5J CHGA ARF1 PPP1R15B SERPINB1 NLRP6 TLR10 TRAFD1 SFN BAIAP2L1 TAGAP DUSP1 GGA1 SH2D3A ADGRE3 RNF144B ZSWIM4 PDCD1LG2 HIP1 FKBP8 FSCN1 SCN3B GDF15 PHTF1
Column: 41598_2021_83110_MOESM6_ESM.xlsx-GSEA-GO-Unnamed_217
Caption: The CF patient demonstrated significant differences in expression for approximately 4670 genes (Supplementary Table **5**)  Supplementary Table 5

Genes (27): MGAM ELF4 G0S2 MAP2K7 NLRP6 MME FKBP8 WARS1 NDE1 STK40 SH2B2 SIPA1L2 PDCD1 GJB6 CAMKK2 FAP SEC14L1 PIM1 LAMTOR4 CREG2 IL1R2 TMF1 ROCK1 PDE4B TP53BP2 RAB1B TRAF7
Column: 41598_2021_83110_MOESM6_ESM.xlsx-GSEA-GO-Unnamed_218
Caption: The CF patient demonstrated significant differences in expression for approximately 4670 genes (Supplementary Table **5**)  Supplementary Table 5

Genes (27): CD63 DOK3 IL18RAP C9orf72 TRIB1 EIF5A MPP1 YIPF3 TMF1 CHRNB2 F12 DRC1 HERC5 ADM NR1I3 NLRP6 NIBAN1 CANT1 RNF31 BTNL8 NECAB2 IL1R2 ACSL1 FOS KLF4 MFN2 INKA2
Column: 41598_2021_83110_MOESM6_ESM.xlsx-GSEA-GO-Unnamed_219
Caption: The CF patient demonstrated significant differences in expression for approximately 4670 genes (Supplementary Table **5**)  Supplementary Table 5

Genes (24): HCRTR1 ATP6V0C SIN3A SEMA3B JARID2 RBCK1 MAPK13 CYSTM1 TSG101 TNFRSF4 CCN3 ABCD1 MIIP SIGLEC10 ADM STAT5A CCNG2 CMPK2 C9orf72 MVP PLSCR1 BAIAP3 MYADM BMF
Column: 41598_2021_83110_MOESM6_ESM.xlsx-GSEA-GO-Unnamed_220
Caption: The CF patient demonstrated significant differences in expression for approximately 4670 genes (Supplementary Table **5**)  Supplementary Table 5

Genes (25): UNC93B1 SPATA2 STAT2 DENND1A GBP1 S100P RAB5C LRG1 NFKBIB OSM DNAH17 PLAGL2 PIM1 ZSWIM8 MVP GHRL TNFSF10 NFKB2 SIRT2 SIGLEC10 PRDM5 NADK CCNJL CXCL1 CCN3
Column: 41598_2021_83110_MOESM6_ESM.xlsx-GSEA-GO-Unnamed_221
Caption: The CF patient demonstrated significant differences in expression for approximately 4670 genes (Supplementary Table **5**)  Supplementary Table 5

Paper: PMC7895922 (part 5 of 6)
